Source: Rummagene, which extracts columns of genes from supplementary tables. Genes are given as human symbols even where the study used another organism, and not in the table's order.

Genes (5): ENO2, GAPDH, GFAP, PPARA, TERT
Column: main.nxml--Gene
Caption: cDNA for use as a template. A primer for the study gene was designed (**Table 1**)  Details of primers used for gene expression through RT-PCRGAPDHNSEGFAPPPARLeptinTERT

Paper: PMC5372373
